Paper: PMC10668987
Gene lists read by software from the paper's tables and supplementary files (Rummagene). Names were converted to human gene symbols, whatever the organism studied; row order is not kept.

Column: antioxidants-12-01970.nxml--Human_Isoform
Caption: detoxification of chlorambucil via catalyzing the GSH conjugation reaction of this alkylating reagent [104]. **Table 2**  Involvement of GSTs in multidrug resistance in cancer chemotherapeuticsGSTP1GSTA1GSTM1GSTM3GSTO1GSTT1
Genes (5): GSTA1, GSTM1, GSTP1, GSTZ1, HPGDS

Column: antioxidants-12-01970.nxml--Isozyme_Types
Genes (6): GSTA1, GSTM1, GSTM3, GSTO1, GSTP1, GSTT1
